Paper: PMC2217664
Gene lists read by software from the paper's tables and supplementary files (Rummagene). Names were converted to human gene symbols, whatever the organism studied; row order is not kept.

Column: 1471-2105-8-S9-S6.nxml--Gene
Caption: 10 of the most recent titles and abstracts, which were available as of July, 200**6**  The number of PubMed citations associated with Entrez Gene IDs for each geneSymbolA2MABL1APBA1APBB1APLP1APLP2APOEAPPATOH1BRCA1BRCA2CDK5CDK5R1CDK5R2DAB1DLL1DNMT1EGFRERBB2ETS1FOSFYNGLIGLI2GLI3JAG1KITLRP1LRP8MAPTMYCNOTCH1NRASPAX2PAX3PSEN1PSEN2PTCHRELNROBO1SHC1SHHSMOSRCTGFB1TP53VLDLRWNT1WNT2WNT3
Genes (11): APBB1, A2M, APLP2, PSEN1, MAPT, PSEN2, APOE, LRP1, APLP1, APP, APBA1

Column: 1471-2105-8-S9-S6.nxml--Unnamed_0
Genes (50): APLP1, DNMT1, PSEN2, NRAS, PSEN1, SRC, LRP1, FOS, APBB1, PTCH1, ROBO1, FYN, MYC, BRCA1, APP, DAB1, TGFB1, CDK5R2, GLI3, TP53, ERBB2, APBA1, PAX3, APLP2, KIT, SHH, WNT3, DLL1, ABL1, ETS1, PAX2, NOTCH1, CDK5, GLI2, ATOH1, VLDLR, RELN, WNT2, WNT1, APOE, LRP8, SMO, CDK5R1, GLI1, SHC1, EGFR, A2M, BRCA2, MAPT, JAG1
